Paper: PMC12022267 (part 2 of 2)
Gene lists read by software from the paper's tables and supplementary files (Rummagene). Names were converted to human gene symbols, whatever the organism studied; row order is not kept.

Column: 41698_2025_880_MOESM2_ESM.xlsx-Sheet1-Unnamed_66
Genes (14): ZMYM2 DCUN1D4 FAM110A HDAC3 KLF3 NUB1 RNF19B ZNF438 HEXD KLF2 LTB MTMR3 WDR13 ZNHIT6

Column: 41698_2025_880_MOESM2_ESM.xlsx-Sheet1-Unnamed_67
Genes (7): C1orf174 CBX4 ASCL2 CD4 TFDP1 KLF3 TRAF6

Column: 41698_2025_880_MOESM2_ESM.xlsx-Sheet1-Unnamed_68
Genes (26): TAB1 CLEC11A KIF13B GPR155 E4F1 ZBTB17 CYBRD1 RINL KLF7 RGS14 TESK2 SNTB1 CDC23 SYT11 GPR137 ENTPD4 ST3GAL5 ZNF746 STK11IP GSTZ1 NEK1 MOSPD1 BPNT2 MAP4K4 NF1 ZFTRAF1

Column: 41698_2025_880_MOESM2_ESM.xlsx-Sheet1-Unnamed_69
Genes (114): RBM22 MAFB SPTLC1 MBNL1 ZNF638 LAMP1 ZFP36L2 RYR1 FAM91A1 CRBN PSME3IP1 DSE NOP58 MLF2 NEU1 ISCA1 ZNF746 NADK DENND1C FLI1 RGL1 GAL3ST4 CAMTA2 ING3 DENR DAB2 ZHX2 IFT74 ITM2B RBM7 DDX51 LRRFIP1 ADH5 BAZ2A WDFY4 SH3BP2 HEATR5A POLB MAGOH DNAJA1 JUN ZNF654 TIAL1 TFIP11 SLC7A8 DOHH C20orf96 ZMYND15 CMKLR1 SLC40A1 SQSTM1 SULT1A1 FXYD1 PLA2G15 ARL1 CPM FOS PYGL NFX1 DHDDS CDC27 MCOLN1 ZFX CAPZA2 CCR1 RTN4 PSMB2 GRK6 RREB1 MAF CEP57 NICOL1 PRPF38B DIP2B ATP11B CD4 GADD45A CLIC4 WSB1 GTF2F2 ATP10D EDNRB NAPA OSBPL7 MMP2 AP2B1 DYRK1B TM9SF3 SLC38A6 TRIP6 MLXIP SRSF5 TLK1 ATP6AP2 SLC8A1 ARMCX6 PPM1D TMUB2 COX18 NUFIP2 RUFY1 GNS CDKN1C ANKS1A TMED4 DDX17 NUAK2 HNRNPD RAB14 PLAAT3 TMEM86A GAA IL10RA CLN5

Column: 41698_2025_880_MOESM2_ESM.xlsx-Sheet1-Unnamed_70
Genes (26): FAHD2A BAG3 UPP1 APOC2 RCAN1 TIPARP GBF1 TRIM5 KMO GGA3 FOSL2 SIGLEC8 IL6 CCR7 EPS15 G3BP2 PPP4R2 NR4A3 MAFF SEMA4C KDM6A TNKS2 NLRP3 ZBTB1 SPHK2 KRT17

Column: 41698_2025_880_MOESM2_ESM.xlsx-Sheet1-Unnamed_71
Genes (17): PPP3CB NT5DC1 GSK3B FNIP1 COX19 NRIP3 GTF3C1 ARHGAP10 RFFL BTBD10 MAFG TBC1D2B FEM1C REV3L JUND DDX6 ATF7

Column: 41698_2025_880_MOESM2_ESM.xlsx-Sheet1-Unnamed_72
Genes (20): PEX19 RAI14 COL3A1 PLB1 AGBL5 VKORC1 LRCH3 MAFK DIS3L NPLOC4 SUCNR1 LMAN2L S100B IQCE CNP ANKRD46 FUT8 GTF3C2 DAPP1 CRYAB

Column: 41698_2025_880_MOESM2_ESM.xlsx-Sheet1-Unnamed_73
Genes (37): CDC42SE2 ZC3H14 GSK3B SEC24B FAM78A AK3 CD274 UBAP2L TGFBR1 PPCDC ORC4 RNF145 PSME3 MXD4 CLIC4 AARS1 NUDT18 SRFBP1 LBH COPS7A PAQR8 P2RY6 AFF1 PI4K2A XRCC5 TMEM109 UBXN2B PREP PURA DENND2D MAX IWS1 PTPRO MTMR12 PDE4A CNOT8 PPP3R1

Column: 41698_2025_880_MOESM2_ESM.xlsx-Sheet1-Unnamed_74
Genes (19): NEFH ATN1 TBC1D10A MAZ SKIC2 PLK2 LTB SHC1 HIF1AN NDUFAF4 SLC25A38 RNF5 SCAP INTS8 TMEM97 SSRP1 KDM5A TMEM9 OSBPL2

Column: 41698_2025_880_MOESM2_ESM.xlsx-Sheet1-Unnamed_75
Genes (10): BTG3 MEF2A XPA CAMK1 BCL9L ZNF280D NAB1 PLA2G4A EPB41L2 ATP10D

Column: 41698_2025_880_MOESM2_ESM.xlsx-Sheet1-Unnamed_77
Genes (5): EXOC6 AAK1 MKRN2 KLHL15 MGA

Column: 41698_2025_880_MOESM2_ESM.xlsx-Sheet1-Unnamed_78
Genes (21): ALDH3B1 S1PR2 IFT38 BUB3 FAM76A MLX PDGFA KLHL28 FAM168A FAM168B RALB LUZP1 PNKD STT3B SLC49A4 ZNF800 CCDC47 VRK3 SPTLC2 SPRING1 AATF

Column: 41698_2025_880_MOESM2_ESM.xlsx-Sheet1-Unnamed_80
Genes (8): PI4KA PALLD SEC24A KLF10 DVL2 IL23A MXD1 CNOT6L

Column: 41698_2025_880_MOESM2_ESM.xlsx-Sheet1-Unnamed_81
Genes (41): WDFY3 MANEA ACAP1 MEGF9 GIT2 ANG ZMAT5 ZNF496 MYO1G TGM2 CLMN AXIN1 NCOA2 RMND1 BRWD3 KLHDC10 PTPRM EXT2 HDAC7 RAI14 UGDH TAF4B NLK MED12 VCPIP1 PHF13 CEP120 OXSR1 ZNF384 GTPBP10 KDM4B WDTC1 EGLN3 PDZD8 MTRF1 MXI1 KDM5C TBC1D1 GSK3A RYBP ZNF585B

Column: 41698_2025_880_MOESM2_ESM.xlsx-Sheet1-Unnamed_82
Genes (10): NRARP SESN2 ARHGAP24 NFIB MYC BANP VPS37C PPP2R2A GYS1 NUP50

Column: 41698_2025_880_MOESM2_ESM.xlsx-Sheet1-Unnamed_84
Genes (7): NFIB ASS1 TM4SF1 ARHGEF9 MTMR4 DUSP4 MGP

Column: 41698_2025_880_MOESM2_ESM.xlsx-Sheet1-Unnamed_86
Genes (8): FMN1 FBXL3 SRF STK38 GRAMD1A RRBP1 PURB NFIC

Column: 41698_2025_880_MOESM2_ESM.xlsx-Sheet1-Unnamed_87
Genes (17): ENAH NFIX VCL ZNF185 MGP KRT8 CALD1 CRABP1 MGST1 NFIB LDB1 CDKAL1 GABRP DMTF1 COQ7 ACTA2 CRABP2

Column: 41698_2025_880_MOESM2_ESM.xlsx-Sheet1-Unnamed_88
Genes (37): HIVEP1 ITPR1 NEDD9 RASSF5 SRPRB SASH3 TRAK1 KDM6B PFKFB3 RASGRP3 JAZF1 NFKBIE MAGEH1 CXCL3 C2orf69 ETV3 RHOBTB2 ACAT2 SDC4 NFKB1 FKBP5 BIN1 CXCL2 DUSP10 NAA35 TNFAIP3 TTLL3 SSBP2 RELA CHD3 NCKAP5L ENPP2 IPCEF1 ANKRD46 RBM4B VPS37C GAB1

Column: 41698_2025_880_MOESM2_ESM.xlsx-Sheet1-Unnamed_89
Genes (14): PIN4 EFNA4 RTKN NFYB TRIP10 DGKA NLK UBR2 ZBTB22 KIAA2013 LYRM1 CUL3 SLC4A2 AP1G1

Column: 41698_2025_880_MOESM2_ESM.xlsx-Sheet1-Unnamed_90
Genes (44): HNRNPUL2 SPSB3 GYS1 RBM45 ZC3H12D ARMC1 FBXL17 KLHL5 WIZ YIPF1 PROS1 JUP USP1 ZNF444 ELAC2 ATP2B4 HAPLN3 TMEM164 MMAA TOMM40L IL15 TSPAN31 CKAP2 HERC3 HMBS ZNF493 CX3CR1 TYK2 HCCS ZNF669 ALS2 NUP42 PDRG1 IFT46 PID1 CD1D NFYC THY1 RNF4 CDC50A OSBPL2 USP5 MAGED2 PRKD2

Column: 41698_2025_880_MOESM2_ESM.xlsx-Sheet1-Unnamed_92
Genes (14): KDM1A UQCC6 PKIB NAA50 ABCB4 ILRUN DNAJC27 MLLT11 NR2C1 C12orf75 PREPL AEN FBXO46 RNF138

Column: 41698_2025_880_MOESM2_ESM.xlsx-Sheet1-Unnamed_93
Genes (5): NR2F6 BMI1 PIK3C2A SH3BP5L ZMYND11

Column: 41698_2025_880_MOESM2_ESM.xlsx-Sheet1-Unnamed_94
Genes (15): RBM39 TXNIP ARMCX6 ARMCX3 FBXL5 NR3C1 DUSP6 BAZ2B CAT UBR5 MITF NR1H3 ATF7IP ZNF410 HNRNPL

Column: 41698_2025_880_MOESM2_ESM.xlsx-Sheet1-Unnamed_95
Genes (24): RTN2 PGM2L1 SNX30 APC PFKM NAPEPLD UEVLD SCRN2 OAF DPEP2 DYSF MBD1 HECTD2 CAMK2G ZNF846 SNX20 NFYB PDGFA ARHGAP6 FRRS1 TNFAIP6 PAX8 LETM1 NBL1

Column: 41698_2025_880_MOESM2_ESM.xlsx-Sheet1-Unnamed_96
Genes (8): PBX3 SELPLG CLEC4E ACTN2 DIS3L TNFAIP6 SFT2D2 AKNA

Column: 41698_2025_880_MOESM2_ESM.xlsx-Sheet1-Unnamed_98
Genes (46): LSM12 MANBAL USP39 UBASH3B MED15 LIMA1 IGF2R MYCBP2 UNG BCAT2 MOSPD1 S1PR2 SERTAD2 BCL10 ZDHHC6 ZMAT2 ZNF7 PPIL1 MED31 ARFIP2 ITGB7 UTRN ZNF524 MAPKAPK5 SIGLEC12 SCYL1 MAN1C1 MRPS18C MAPK6 NPHP3 RNF2 PLOD3 MRPS10 PRR5 MON1B HS3ST1 ZNF197 MBD1 INPP1 DEDD PATL1 STAT4 PML STYXL1 ZNF836 ZNF28

Column: 41698_2025_880_MOESM2_ESM.xlsx-Sheet1-Unnamed_99
Genes (16): RPS6KA2 IP6K2 ORC6 DNAAF9 TRMT2A CD226 TP53INP1 ZBTB11 FRYL POLE3 IMMP1L XPO6 TECPR1 MOSPD3 MMD ARAP1

Column: 41698_2025_880_MOESM2_ESM.xlsx-Sheet1-Unnamed_100
Genes (59): RAB11B PHF13 MTRF1 MBNL2 MYO1D BRWD3 SP1 DOCK4 ITPRIP LHFPL2 POLR2A SUPT6H ANG KIFC3 MYLIP ZBTB40 MAFK NUDT4 RXRB USP28 NUDT21 DHPS RBM47 WDTC1 PIK3AP1 GPN3 RAB4A SLC39A13 KCTD10 SND1 KIF1B EIF3J PDE8A CRTC3 ZMAT2 PIP4K2C YTHDC1 FKBP3 EHBP1L1 CNST FNDC3B PARP9 ARID5A RAB3IL1 USP33 RGL2 ETF1 NCLN RNF217 DAZAP1 DGKA RNPEPL1 ACAP1 UBTD1 ARV1 NUDT1 NFS1 IFIH1 SLC25A20

Column: 41698_2025_880_MOESM2_ESM.xlsx-Sheet1-Unnamed_101
Genes (10): TNRC6C WDFY2 ODF2L SLC35C1 ADD3 CD36 LUZP1 ATP6V1A PPARG LRCH1

Column: 41698_2025_880_MOESM2_ESM.xlsx-Sheet1-Unnamed_102
Genes (14): ANKRD40 CTCF SRGAP1 DYNLL2 RFC2 FRA10AC1 BGN ABHD15 ZMYM4 ERAP2 RAD21 ARHGAP1 ELF4 RAPGEF6

Column: 41698_2025_880_MOESM2_ESM.xlsx-Sheet1-Unnamed_103
Genes (13): RAP2A TOMM40L RARG FBXO32 CHST7 OSBPL7 CENPT RASA4 LONRF3 TTC32 CAMKK2 RARA ZFYVE16

Column: 41698_2025_880_MOESM2_ESM.xlsx-Sheet1-Unnamed_104
Genes (11): AKAP8 NHERF1 ARRDC3 PGRMC2 ATG14 RCOR1 KDM3A ZBTB22 MIER2 SLC39A13 PPTC7

Column: 41698_2025_880_MOESM2_ESM.xlsx-Sheet1-Unnamed_105
Genes (89): NCF2 OSBPL8 AMPD2 TET2 LY75 KMO NFKB1 TAMALIN MAVS FCHSD2 PPARD FOSL2 NFE2L2 HS3ST1 SPARC PDE4DIP IRAK2 WTAP DHRS4 PDP1 MAFF SFPQ CCL20 NOL12 PABPC4 KDM6B POLR1F RARA SAV1 CD40 ARMCX3 STK4 SNX9 PTPRE PPP1R15A GBP2 PNRC2 C3 IER3 DBT MYO9B SKIL PSTPIP2 CREM NFKBIZ RELB BCL2A1 GPR183 EIF2AK3 BIRC2 ENOX2 C5AR1 ZNF821 REL SH2B3 EPB41L3 MANBA SWAP70 HIC1 RRAD ADSS2 WSB1 PXK CCR7 SLC1A4 SLC7A5 RILPL2 TNFAIP8 CCRL2 WIZ PDE4B NSUN6 OLR1 OXR1 TRAF4 TAGAP TAF6 ETV3 MECP2 TACC1 ZCCHC10 CHMP1B PTGER4 BAZ2B TSSC4 CEP164 BTG1 SLC12A6 LONRF3

Column: 41698_2025_880_MOESM2_ESM.xlsx-Sheet1-Unnamed_106
Genes (9): PRPSAP2 ME1 EIF4E RELA MRTFA GALK2 RFFL KLHL21 LRRC8C

Column: 41698_2025_880_MOESM2_ESM.xlsx-Sheet1-Unnamed_107
Genes (11): ZNF333 THAP6 STARD8 CYSLTR1 RELB ZNF227 LTB RRAD RETN ZC3H12C DHX15

Column: 41698_2025_880_MOESM2_ESM.xlsx-Sheet1-Unnamed_108
Genes (5): TBC1D2 SLC35E4 REST DENND2B HPS3

Column: 41698_2025_880_MOESM2_ESM.xlsx-Sheet1-Unnamed_109
Genes (8): LMBR1L RFX5 MTR GPBP1 EFTUD2 DEF6 TNRC6A RAB13

Column: 41698_2025_880_MOESM2_ESM.xlsx-Sheet1-Unnamed_110
Genes (8): JMY ZCCHC24 BRD10 NRIP1 CLASP2 PRKAG2 HACL2 RUNX2

Column: 41698_2025_880_MOESM2_ESM.xlsx-Sheet1-Unnamed_111
Genes (19): PKD1 LSM14A PTPRM COPZ2 HMG20A RXRA CC2D1B LAMB2 PRTFDC1 ZBED6 HOXB2 PMS1 SKI HECA RPS6KA2 TMEM184B SIGLEC1 OLFML2B ALG6

Column: 41698_2025_880_MOESM2_ESM.xlsx-Sheet1-Unnamed_112
Genes (38): SLC7A6 EIF5B SLC12A4 SMARCA4 NFATC2IP ST6GAL1 VPS54 RGL2 UGGT1 DPCD PARN ZNF496 ZNF384 FBXW11 EPHB6 TOB2 FAM135A UBA2 ETV6 RRP15 NFYB CEP57L1 NUFIP1 SNRNP48 COG4 SEC24C INTS1 USP7 ING2 SMARCD2 MED25 CLK4 NRARP ZNF780A CDK12 NACC1 HMGXB3 APP

Column: 41698_2025_880_MOESM2_ESM.xlsx-Sheet1-Unnamed_113
Genes (11): CHAF1A TGFB2 VPS37B RELT C2CD2L PTPN7 SPAG9 HIP1 HECA SNAI1 RIC8B

Column: 41698_2025_880_MOESM2_ESM.xlsx-Sheet1-Unnamed_114
Genes (5): SLC19A1 DENR SFMBT1 SNRNP70 MTSS1

Column: 41698_2025_880_MOESM2_ESM.xlsx-Sheet1-Unnamed_115
Genes (25): GMPS SSBP3 XPO1 HDIP1 PHLDA2 POLG TRUB2 SPTY2D1 SP3 BTAF1 FOXN2 KDM3B ARID3B ARG2 RELL1 SLC20A1 C9orf72 ATAD2 PHTF2 MOSPD3 ARHGAP27 ANGEL2 FILIP1L TP53BP1 TWF1

Column: 41698_2025_880_MOESM2_ESM.xlsx-Sheet1-Unnamed_116
Genes (397): RPL27A RND1 ATG3 RAB8A TFEC SLC25A39 CD82 APP ANKRD50 TIPRL LRRFIP2 RHOC FAHD1 ANPEP FCGR1A FMNL3 GPATCH4 BFAR CTBP2 ARPC2 PDHA1 SRSF3 GPR65 TMED10 COX7B GNA13 RBCK1 UBA1 PSMA4 CDK16 UBE2L6 SLC25A3 PTTG1 RPL36AL PLSCR1 COX8A HCST HPS4 TRAPPC1 DCTN3 CISD1 SYF2 MAX ZMPSTE24 SIGLEC1 CHPT1 PBX2 TRPM2 SEC11A SRP19 SMC1A TSPAN4 PSMC3 VPS26A IFI16 DOK3 MDH1 RGS19 TIMM17A C11orf58 BIN3 BCL7C MX1 ATF5 PSME1 TMEM39B ILK KARS1 ATP6V1C1 RPS3 RHOG TGM2 SH3GLB1 CTTNBP2NL FABP5 CIB1 ENG MX2 CDC42SE2 SRSF10 DDAH2 FBXO3 TMEM9B NPEPL1 SPCS3 DBNDD2 SRRM2 NECAP2 NSMCE1 TMEM117 TBP IFITM2 PSMB4 OAS3 YME1L1 PTPN6 TM6SF1 SNX4 PPIF HAX1 ANKRD49 CORO1B VCAN PSMF1 PDAP1 TUBA1B KLHDC3 GATM RNPEP DDX46 TMEM60 ISG20 NAGK TNFSF13 CMC1 DNASE1L1 TUBA1C ACAA1 LEPROTL1 TNFRSF1A LGALS9 TAGLN2 TRMT1 CARD9 C1orf162 PLOD1 SUPT7L LAP3 NIPA2 LMAN2 FIS1 UBE2V1 EIF2S2 SRSF2 LST1 WNT5A IFITM3 NDUFS7 PTP4A1 TTC1 PDCD6 FCGR2B ALOX5 ZNF511 TANK POR NR1H3 HMGN2 BLZF1 LDHA KTN1 PDHX TNFRSF1B EIF4E HSPA5 PSMA3 TSC22D1 PDE4A PI4K2A AURKAIP1 NDUFC1 ZC3H14 WDR1 IFNGR2 PARP9 PRKCD ALDOA CUEDC2 SRI DNAJA2 AGAP3 TOMM5 VASP TRIM22 PHF20 PFN1 MRPL3 TAOK3 RNASE6 FXR1 ATP6V1D LSM5 IL4I1 MRPL52 TMEM120A ARF6 PKIB DNAJC5 SCARB2 SNRPG OAS2 SPPL2A PSMB9 SHKBP1 RAB11A PSMC1 HSDL2 MAGT1 EPN1 CPNE2 SF3B4 STIM1 CCNC SERBP1 ANTKMT RBIS MORC3 MPV17 ZFR SNX2 ANXA1 IL1RAP DIS3 SEC61G TAX1BP3 SSU72 NINJ1 RBM18 EPS15 RPL31 CRYZL1 PANK2 PPP1R7 SLC22A15 PARP11 GAL3ST4 LSP1 CHORDC1 TMEM126A SLC1A4 NEDD8 CSF1R FMNL1 NDUFAF3 KAT5 CBR1 RPS16 CAPN1 HNRNPM SP100 CYC1 SURF1 VAMP5 ALOX5AP SNF8 CCND1 CTNNA1 SPI1 ANAPC11 SLC35E1 PFDN1 RAC2 CIRSR SF3B5 NUTF2 LTB4R MON1B AZI2 RNF24 PRCC MDN1 B3GAT3 ICAM2 YY1 MFF MNDA CIAO2B TMBIM1 MEA1 SERPINA1 NDUFAB1 TADA3 KRTCAP2 SCAMP3 NARS1 GLUD1 CLIC1 CHMP4B RPS27 GALM SAP18 BANF1 RPS23 PSMD3 SERPINB1 TMEM138 EIF6 RPL36A PHC2 DHX38 CWC15 PLEK MPI RHOBTB3 AQP9 PSME2 IFI6 NT5DC1 PEA15 CLEC4A USE1 PTGS1 NUDT21 CCNH NDUFB7 CAPZB CACYBP LTV1 NACA DAZAP2 SORBS3 KATNA1 SUGT1 UNC93B1 DDX24 ZNF385A KDELR1 ZDHHC4 PGAM1 FAR2 APBA3 ARF3 MRPS18A NACC1 NMI BST2 BPGM GIMAP4 PTP4A2 RHBDF2 PAIP2 MLEC RPLP2 ZNG1A CASP1 MTIF3 SMU1 ABI3 AZIN1 VPS35 CHID1 GPI POLR2C EGLN1 BATF EIF3A PTMS TFG POLD4 SNX3 EIF5A SNRPB UBAC1 PSMC4 H3-3A BMS1 SSR2 CNPY3 MICOS13 RNF169 ZBED3 RBP7 LAMB2 GNB2 RALBP1 AKT1S1 KIF1C AP1M1 NDUFS8 CDC37 ARHGAP15 MAFG ALCAM PSMB1 PARP14 SNUPN P2RY6 TMEM144 PLAAT4 CCDC90B CYRIB PRTFDC1 TSC22D4 ZNF444 FERMT3 MSL1 NUDT16 RAP1B MRPL20 P4HA1 GNAI3 PDXK VRK3 SNAPC5 MRPS10 SHARPIN FKBP2

Column: 41698_2025_880_MOESM2_ESM.xlsx-Sheet1-Unnamed_117
Genes (43): DDX23 ZBTB45 FCHO1 MAPK6 TWF1 HNRNPH1 TRIM8 USP8 ZNF746 SMPD1 CDK8 SLC15A3 BNIP3 ANGEL1 DNAJC21 IMPDH1 SIK2 NACC1 ZNF281 ING1 USO1 MCTP1 MRPS9 KHSRP ANKLE2 DECR2 ATP11B TRPS1 SREBF1 COX18 RXRA ZNF134 CARS2 ANKRD28 VEGFB LMF2 ARIH1 NUP88 WNT5A VAMP2 PHF23 GNA12 ZMYND15

Column: 41698_2025_880_MOESM2_ESM.xlsx-Sheet1-Unnamed_118
Genes (151): IFI44L NUP98 AQP9 RSAD2 HPS1 IL13RA1 DCPS HOXB2 PARP14 TMOD3 ADAR TMEM138 IFIT1 GBP5 GIMAP2 GBA1 CLTB MTUS1 AOAH MX1 ATF5 IL7R ZNFX1 ZNF638 CUEDC2 PFDN1 PSMD6 PPP6C DLEU7 PPP3CA MSRA GMPR USP25 TXNDC12 SNX24 LIPA GLIPR2 ACSL3 PRKCSH SERPING1 C14orf119 B4GALT3 HESX1 PEF1 RALY GPR180 NINJ2 DPY19L4 ERC1 PPP3CC GORASP2 AKIRIN2 PTS PCBD1 ZNF37A CASP10 NUDT9 LTBR KCNE3 SUCLA2 TPCN1 ATP6V1A SF3B2 SUCLG1 SCP2 PLAAT4 CXCL10 RTP4 GPATCH8 DUSP16 OAS3 C11orf24 WDFY1 TTC1 NUPR1 RCSD1 UBE2D1 CD47 SFXN5 RIGI RNF141 CD48 BSCL2 CLPX STAM2 SLC35B2 NADK SLC29A1 TASL STAT1 COPS2 SCARB2 TMEM220 PTP4A1 SEPTIN9 CSF2RB EDEM2 NR1H3 TAP1 CMC1 OAS1 CBR4 TNFSF10 GBP1 ISG15 CRK LILRA2 TFEC XAF1 JOSD2 GBP4 ARHGAP15 EIF2AK2 ECSIT HIBCH CEP57 ACP2 ZDHHC4 TAPBP BFAR C4orf33 ADAMDEC1 KPNA4 TMEM222 MX2 PILRA CYB5A ADPRS STIM1 GM2A APIP OAS2 DDOST TRAF4 ARF3 COX17 TRIM26 DEGS1 MT2A LTA4H SLC1A4 WIPF1 PSMB9 MTX1 CD9 OGFR MGLL SOAT1 EPHX1 EPSTI1 VAMP5

Column: 41698_2025_880_MOESM2_ESM.xlsx-Sheet1-Unnamed_119
Genes (46): SLC37A1 TNFSF10 MYO1C SEH1L WDFY1 PPARG CXorf38 EPS15 ENDOD1 LATS1 CXCL10 TRIM21 LYRM2 DMXL1 MRRF GAB1 C11orf24 SOCS1 IKBKE RSAD2 MAPRE2 VPS25 NEDD4L ARID2 CHD8 HARS1 EIF5A2 IL6 TMEM161A USP18 STAT2 OXR1 CCDC14 APPBP2 SLC25A17 MED25 GBP5 PPM1L BNIP1 ARL2BP FAHD1 CMPK2 OTUD5 ZNF37A TEX2 NCOR2

Column: 41698_2025_880_MOESM2_ESM.xlsx-Sheet1-Unnamed_120
Genes (21): BACC1 DNAJC9 FOXO3 GRAMD1A ARID4B NFATC1 FBXO28 PABPN1 PDLIM2 SPRY2 GPR84 PKN1 PSEN2 MYNN EAF2 ANKRD16 NR1D1 CRLS1 STAT3 STAG1 JAK3

Column: 41698_2025_880_MOESM2_ESM.xlsx-Sheet1-Unnamed_121
Genes (6): NOL3 STAT5A ZNF582 MLF1 ZNF444 YPEL2

Column: 41698_2025_880_MOESM2_ESM.xlsx-Sheet1-Unnamed_122
Genes (19): CUL7 POLR2B FGFR1 TOPORS SLC30A9 NME1 HSPA2 TXLNG TMEM181 SAMD4A EIF5A2 N4BP2L1 RPRD2 ABCC4 CAB39 INPPL1 SUZ12 C19orf25 ATMIN

Column: 41698_2025_880_MOESM2_ESM.xlsx-Sheet1-Unnamed_123
Genes (18): ACSF2 YTHDF3 RUNX2 CNOT4 WDR75 PIKFYVE BLTP3B TRIB1 MMP2 GCNT2 MACROD1 USP36 TCF12 KLHL21 RBBP6 UVRAG TRAPPC8 RUNX1

Column: 41698_2025_880_MOESM2_ESM.xlsx-Sheet1-Unnamed_124
Genes (9): EIF4E3 CALHM2 NT5DC1 LILRB2 TCF3 GALK1 SSR1 EEF2K ALDH3A2

Column: 41698_2025_880_MOESM2_ESM.xlsx-Sheet1-Unnamed_125
Genes (8): TCF7L2 ZNF710 ZNF655 CUL2 SPRED2 SSH1 TBL1X IL2RA

Column: 41698_2025_880_MOESM2_ESM.xlsx-Sheet1-Unnamed_126
Genes (6): TGIF1 UBR2 MRPL2 GHDC SSH2 LMO4

Column: 41698_2025_880_MOESM2_ESM.xlsx-Sheet1-Unnamed_128
Genes (10): VPS13A RHOU COL4A1 TRPS1 GLO1 ASH1L DTNA CALD1 ZNRF2 RYBP

Column: 41698_2025_880_MOESM2_ESM.xlsx-Sheet1-Unnamed_129
Genes (10): TRAPPC8 GTF3C2 SART3 UBTF PGS1 MON2 POLR2H RFC2 SNRNP200 TASP1

Column: 41698_2025_880_MOESM2_ESM.xlsx-Sheet1-Unnamed_130
Genes (24): TBL1X XRCC1 UBQLN2 PPFIBP2 CCDC6 IL1R1 ECSIT SIRPB1 POMZP3 TTYH2 XPNPEP3 PPM1A USF1 PPP1R9B LRRC57 CPSF4 FNTB SLC35F5 CLASP2 USP31 FBXO28 WLS ACO1 THADA

Column: 41698_2025_880_MOESM2_ESM.xlsx-Sheet1-Unnamed_131
Genes (54): GABPB1 KCNAB2 ACADVL SRC FBXW5 GMPPA TLE3 PTPN1 SLC67A1 XRCC6 UBAC1 PPP2R2D XBP1 ELL2 PNPLA8 GSPT1 PARVG PHF19 SEC23IP PCK2 NANS CCT6A ABHD10 MMP19 AGPAT2 AAAS OPA3 HTATSF1 PTGR3 ARL6IP6 PTDSS2 CHM SNX14 MDN1 CDK2AP2 PPP3R1 SH3BP1 VMA22 CGRRF1 MECR ITGB3BP TFDP1 PTP4A1 WNK1 LDB1 SESTD1 CCNL2 RRP7A RCC2 DBNDD2 HADH RAB21 GOLGB1 UCK1

Column: 41698_2025_880_MOESM2_ESM.xlsx-Sheet1-Unnamed_132
Genes (10): TRPV2 ITGB5 YY1 PER1 TMEM129 LMNB2 DDI2 CXXC5 LSM5 CHTF8

Column: 41698_2025_880_MOESM2_ESM.xlsx-Sheet1-Unnamed_133
Genes (11): GTPBP8 WIPF2 USP19 C9orf85 COMMD2 CSPP1 PIR SIN3B DRC9 AHCYL1 ZBTB7A

Column: 41698_2025_880_MOESM2_ESM.xlsx-Sheet1-Unnamed_134
Genes (15): NDRG1 RNF38 PPP4R1 FAM199X PLEKHO2 CCND2 LEMD3 ZEB1 RBM6 PPARA CRISPLD2 ANXA6 ERRFI1 RPS6KA5 STIM1

Column: 41698_2025_880_MOESM2_ESM.xlsx-Sheet1-Unnamed_136
Genes (5): RBP4 TPM1 PER2 ZKSCAN1 CBX7

Column: 41698_2025_880_MOESM2_ESM.xlsx-Sheet1-Unnamed_138
Genes (21): TTC39C RALGAPA1 NYNRIN CTU1 SIPA1L3 MAP3K4 NUDCD1 SH2D2A DISP1 P4HA2 ACOX3 PPFIBP1 ATAD3A CWF19L1 SPSB1 PWWP2B ZNF143 UBFD1 DCN DACT3 TRRAP

Column: 41698_2025_880_MOESM2_ESM.xlsx-Sheet1-Unnamed_139
Genes (15): CSNK1D ZNF274 POLR3K NIPAL3 ZWINT MAML3 USP5 DRC10 DERL3 HERC3 TCTN3 PATZ1 RRP9 CDKN1B ZNF675

Column: 41698_2025_880_MOESM2_ESM.xlsx-Sheet1-Unnamed_143
Genes (5): ZNF354B RBAK TRAF7 ADO C1orf198

Column: 41698_2025_880_MOESM2_ESM.xlsx-Sheet1-Unnamed_144
Genes (13): KDM4C MINPP1 NCKAP5 ROBO1 IGF1 DENND2B NHSL1 ZNF37A AGL SRSF6 KDM6A IPCEF1 GPR180

Column: 41698_2025_880_MOESM2_ESM.xlsx-Sheet1-Unnamed_145
Genes (13): TAF4B NUP188 ZBTB24 MRPL23 ARNT BTBD10 MXI1 GTF2H2C EIF4G3 ZNF384 VPS54 OXSR1 SEC24C

Column: 41698_2025_880_MOESM2_ESM.xlsx-Sheet1-Unnamed_146
Genes (5): PPP2R5E ZNF516 TTC21B ZBTB45 ZC3H12D
